Paper: PMC2978091
Source: Rummagene, which extracts columns of genes from supplementary tables. Genes are given as human symbols even where the study used another organism, and not in the table's order.

Column: pone.0013926.s006.xls-Table_S1D_Functional_Scoring-Unnamed_2
Caption: measurements (Figure 1B), 383 peptides were identified and assigned to 147 proteins in total (**Table S1**)  Results of the SILAC experiments.(0.16 MB XLS)  Click here for additional data file
Genes (35): STAM2, TNS1, HSPA8, CTNND1, RIN1, MAPK1, ACTN1, DAB2, CAV1, AP2B1, TOM1, SNX9, ZFYVE16, TUBA4A, HSP90AB1, AP2A2, EPS8, VCP, ABI1, CDC42BPB, CTTN, EGFR, TJP1, ARHGEF7, TUBA1A, TOM1L2, CYFIP1, NCKAP1, EPS15, MAPK3, CBLB, JUP, GRB2, TNS2, FYB1
